Paper: PMC6581050 (part 1 of 2)
Gene lists read by software from the paper's tables and supplementary files (Rummagene). Names were converted to human gene symbols, whatever the organism studied; row order is not kept.

Column: supp_gr.242552.118_Supplemental_Table_3.xlsx-Annotation-Input_ID; supp_gr.242552.118_Supplemental_Table_3.xlsx-Annotation-Gene_Symbol
Caption: Supplemental Material
Genes (1193): ROGDI, RPA2, HDHD5, SLC5A5, CYGB, RAB22A, NLRP3, PHYHIP, ALPI, GP1BA, NUDT4, RCVRN, SNX20, DNALI1, CHMP4C, WNT10A, ELANE, ENTPD7, SPTA1, AICDA, PEX14, FIG4, SCN4B, DNAJC30, ISG20L2, SLC2A12, GRAP, SERPINB5, PCSK7, TMEM176A, GPX6, ATP6V1B1, STARD4, UBXN8, MT2A, RWDD4, PHF5A, BAD, COMTD1, TPP1, SMYD4, GALNT6, CARS2, CCDC190, S1PR4, TIPE1, TMEM120B, NSUN2, FMOD, GABBR1, NOS3, PADI4, NCEH1, KIF11, FBXO21, AP3D1, CACNG1, H2AX, LTF, CD7, SLC22A15, SHKBP1, TBC1D13, ORAI2, RNF187, TPSB2, TMPRSS7, TMEM186, SAP18, MTMR12, RTF2, PLA2G3, LYG2, ARHGEF39, BPIFC, LDLRAP1, APBA3, GALC, CORT, ADM2, TACO1, SLC46A3, CDPF1, LIPA, MPDU1, NSL1, MMACHC, BID, GTPBP4, ZDHHC8, ANXA13, MRPS18A, COLGALT1, MRPL19, GLDN, AQP2, TNN, HSD17B1, CENPF, GGPS1, BHLHA15, PDE6B, SAV1, METTL21C, SPSB4, TFF2, TFF1, POLR3GL, FAM32A, NUDT12, RHOBTB3, FOXP4, ANAPC7, FAABTP, NOD1, TTF2, POLR3H, LAPTM5, OGDHL, DRG2, F13B, ELFN1, METTL15, SPIB, BPI, KLHL24, CASTOR2, TOM1L2, POLR3B, DNAJC27, EPN3, COG2, GET1, TMEM63A, RASD2, NDUFAF6, CYP2C18, FSCN1, MRPL15, CYB561, KLKB1, DKC1, FOSL2, GCKR, HMCES, FBXL22, TMEM231, DQX1, MMAA, RDH8, PFDN1, ITFG2, SGCG, DHCR7, FADS2, GPRC5A, AP1S3, RAG2, SLC6A11, TPRN, NOL10, TDRP, COQ2, SLC6A12, ADI1, PINK1, MICU2, APLNR, MED10, FKBP5, TLR9, P2RY11, MAN1B1, DRAM1, TNNT2, FBXO31, PDHA1, ATP6V1G2, TOLLIP, SKA2, RBM38, STK10, GZMB, SNTN, CHAMP1, CCDC39, AKAP8, TTPA, ASB1, MT3, TIMMDC1, MFSD11, AVPI1, SEC63, OIT3, CPM, SPECC1L, RAB32, ALDH3A2, DDX28, MPP1, MSC, EEF2, F9, SPR, EEF1A1, SLC7A8, LZTS1, SGSH, CHORDC1, IL17RB, PLAC1, CDC42EP4, MIS12, CD93, NUBP2, HP, ADORA1, SLC39A4, GLE1, FAM163B, GDPGP1, TXNL4B, RPL15, PRPSAP1, NT5M, TSPYL4, DDOST, ADAT2, MERTK, HPGDS, MLPH, LMBR1, GINS1, PTGES2, RNASEL, CDNF, TRMT61A, KDM8, GTF2E1, PIGT, DBH, VIPR2, SLC35A5, HDGFL1, NPC1, CLDN4, TRAK2, PTCD2, UBXN7, LMF2, SPIC, PDCD11, PAIP2B, MBL2, IMPG2, BBS1, CDK20, VPS52, SHMT1, SLC13A3, SPICE1, RAMP3, PGAP3, CHST13, LAD1, UNC119B, PRKAB1, GJC2, HEYL, GNPDA1, HAVCR2, OAS3, TBL2, GHDC, ADAM7, MRPL9, CSRNP2, PTPRCAP, NSUN6, EML5, PHYH, HGFAC, SURF6, ABHD16B, KRR1, SERTM1, TOMM20, SLC2A10, ARMC7, TNFSF13, OOEP, TSPAN18, EPOR, TMOD3, EID2, IMPA2, AP1M1, BIN2, GFER, NRSN2, VARS2, NFATC2IP, KLHL23, FLCN, NMRK1, PPP1R15B, FNDC8, NDUFB10, PPP1R1A, FADS6, TRAK1, TRMT10A, ING5, TBC1D8, CTSD, GHRHR, PARD6G, LPXN, IKBKB, PMAIP1, PDXP, ABCA4, CBR4, RNF112, NLE1, NUDT16, SRP72, ATP6V0A2, TMX4, RBP2, KLHDC8A, SRPRB, SLC36A2, REXO1, UBE2G2, FAM53B, MRAP2, CHMP1A, KCNG1, CRAT, C3AR1, TICAM2, CDKL1, CCL5, SPCS2, FUCA1, TMEM86B, POLR3A, NFE2L3, GSTT2, COA5, EHD1, TWSG1, JSRP1, LIX1L, TMEM42, MIS18A, HSDL1, METTL21A, ZBTB8B, THOC3, TMEM69, NXPH3, LY6D, AP3S2, OCSTAMP, BAALC, SLC11A1, MGME1, POLL, FAM89A, VIPR1, A1BG, EMC10, POLE, GUCD1, MMP7, ITPKC, GDF2, CFAP184, GPHA2, IFITM2, SLC2A5, RAB36, GALNT4, WDR38, WDR11, SVOP, SFT2D3, CLCN6, NT5DC3, AK3, STK4, CARHSP1, STXBP4, PLEKHF1, POU1F1, PPM1K, NPR1, MCAT, SLC4A1, MX1, RHBDL3, HSPB6, BMP7, LHPP, SMYD1, KCNMB1, TMEM278, TNFRSF4, VSIG10, UTP6, SCNN1G, SLC47A1, HABP4, LYPLAL1, RECK, SLC25A47, TOR3A, LYRM9, SLC35E1, ENTPD8, GAPT, PRR5, CLRN3, MTF1, HLX, DVL1, EXOC8, PSMB7, ERCC6L, CXCL10, GSTA4, ABCD1, CPPED1, CD59, LRRC69, TMPRSS4, TMEM45B, RRN3, NANOS2, CYTH4, ARHGAP1, PSAPL1, TIMM21, PGPEP1, ATG16L1, EDNRA, RS1, MYSM1, CLEC11A, TRAF1, RMI2, GJB4, CRISPLD2, TGM4, MZB1, TRIM72, CABP5, TSPAN17, MRPL54, STX6, NRDE2, RECQL4, GRPEL1, NEU3, L2HGDH, FAM20C, TAPBP, CMTM6, LEP, PRPH2, L3MBTL2, TBC1D17, RECQL5, ASB16, LPAR3, IL34, SLAMF8, POLR2C, PRKCI, FOXI2, POLDIP3, ALG1, GALNT17, TRIM16, TADA2B, PADI3, KLHL26, CMBL, PDCD1, FSTL3, KIN, SLCO2B1, MS4A1, ANAPC1, POLR1B, NUDCD3, SFT2D2, DDX21, FADD, ISCA1, NOL12, CYP27A1, FGD2, MTG2, STAB2, ALX4, THY1, SPTLC2, GPR4, TMEM18, GPA33, DSTYK, MALL, MFSD1, KRT6A, FUT4, UBXN4, TLR6, FFAR3, RAD50, SFXN2, OVOL1, TSNAX, CCDC146, ETNK2, SOX18, GALR1, CYB5R1, ALOX15, CXCR1, NRBP2, PRR15, SEMA5A, SELENON, ARMC6, EIF2S3, TRAF3IP2, POMK, IL21R, AARS2, CDC34, SLC25A15, FDFT1, ACACB, CPT1A, SAA4, MED4, SDE2, MAPK4, PDE5A, TRAM1L1, KSR1, CER1, AMT, CTSB, CDKL4, CLCN1, RHAG, SIX5, RPRD1A, DGAT2L6, ENGASE, TMEM144, HAPLN4, TMEM185A, DUSP26, PRR11, CCDC91, KRT7, TXNDC17, LRRC10, CYBRD1, FITM2, R3HDM4, ABITRAM, CDCA8, THRA, SWSAP1, IL1A, GLA, DCTN5, IRAK4, CAVIN1, APOLD1, ACTRT2, B4GALT7, NUFIP1, PPP3R2, LTBR, ZDHHC14, MRAS, ALDH5A1, PGD, ORM1, TMEM41A, KMO, CILP2, POMT1, MED29, DPH6, DZANK1, UTP25, AK7, C2CD3, TXNRD1, DHH, SH3BP5L, VAMP3, KLHL17, ECHS1, UMPS, FTSJ3, TPMT, CCDC86, SLC2A8, CHERP, BORCS5, HS1BP3, RMND5B, IL20RB, TMED3, MED17, XKR8, THUMPD1, OXNAD1, MCM3AP, PLA2G4B, ICMT, REEP6, TMEM225, EHD2, BLOC1S3, TMEM43, HID1, CPNE5, DEFB1, RNASE6, PPAN, TRMT44, THADA, TIGAR, ADIPOQ, BBS10, WWP2, OPA3, VASH1, CIAO1, SPSB3, IL10RB, LRRC45, SEMA4D, DONSON, FMC1, SLC25A51, SOD3, CNDP1, FZR1, NELFCD, GPR83, AP5S1, NOB1, POLRMT, ACADS, SLC52A3, RIPK4, THBD, ILDR2, SPMIP9, TNFRSF1B, RFC2, IPMK, MMP12, STARD5, ADAP2, RIOK3, BLOC1S6, PPIF, ULK1, SUOX, PAK2, TRIM59, VPS72, EFNA2, SLAMF9, LECT2, GALM, SLC7A14, CXCL8, LYRM2, SLX9, RNF186, CNTN2, CERS4, BOK, GINS4, THOC1, CD300LB, STXBP1, PLSCR1, ATM, UNC13D, DPH5, HMMR, IFT70A, POP7, CD274, SLC35B4, DARS2, GTF2F2, TMEM81, CXXC1, PDE6A, RNF114, TMEM222, LRP11, SSTR1, GPLD1, KLHL22, PIP4K2C, ARHGAP28, ALG12, CSRP1, ACAD11, GLTPD2, SCGB1A1, NCAN, MED9, MED28, PYCR2, CDH1, USP30, TNS3, AZGP1, COX19, MLN, NCAPD3, CSTF2T, LGALS3BP, IFI35, RAD9B, QRSL1, GIMAP4, S1PR2, SEPTIN1, SLAMF1, RPL39, RPS6KB2, SLC2A4, DRC2, INIP, NIFK, PSMC1, SLC41A2, TMEM50B, DNASE1, UGT1A1, TGM2, YJU2, PHKB, KIF1C, MYBL2, POP5, TMEM150C, PPDPF, DCK, LY6E, HGH1, SLC15A4, COMMD2, PEX26, RSPO2, IL2RB, LRRC14, SERPIND1, ZSCAN25, KCNV1, DCPH1, LOXL2, LPIN2, PRSS35, B3GALT6, CYP1B1, LMTK2, PTGES, PTGER3, BAG2, PCYOX1, GPR65, TSPAN31, KIF3C, CD177, PPM1F, MSRB1, SDS, MREG, CUBN, DCAKD, ALDH4A1, DNAJC18, ITGA2B, TRMT5, SCAMP4, CIAO3, RCL1, SBSPON, CYCS, FTO, SFRP1, TERB2, COL4A4, F12, EIF1AX, UBAC2, MRPL10, YDJC, ENTPD4, IAH1, NDUFAF4, TRIM27, RASGEF1C, CTSZ, POLR1F, HMX1, LGI3, H2AJ, UQCRQ, COX10, ST6GALNAC1, RASEF, IL3, LMNB2, OTULIN, WHAMM, RNASEK, SAT2, AFMID, ZSWIM1, TAB1, CYP2E1, FAM228A, PTAFR, PFN4, TCHP, ADAT1, CDKN2B, MRPL50, ENO4, SLC52A2, CD2BP2, ACOX2, SH3GLB2, RPL21, LRRC20, MMP15, KLF17, ZBTB42, ACOT2, BCDIN3D, TCEANC2, MBLAC1, ERI1, ATP1A2, IL17F, TM4SF20, ATP6V0D2, UGGT1, ITGB3, RFLNB, TMEM213, CHST4, FASN, CTU1, PLEK, SLC28A1, SMU1, MRPL34, SDHAF1, SLC27A1, HS6ST1, PLCG1, ABRAXAS1, DET1, ENDOD1, RHOJ, WSCD1, XPNPEP2, PAQR8, HIP1, MANBA, POLD4, LHFPL1, RDH16, SRSF12, SULT1E1, HAUS5, GEMIN7, SURF4, MAP3K14, ENPP4, NATD1, ST6GALNAC2, GOSR2, ABCC3, ACTL7A, BATF3, UAP1L1, EID1, SUPT4H1, NKG7, EIF2B1, GLT6D1, MYOZ3, CCNF, CEND1, AGT, BFAR, KCTD7, MASP1, PANK3, PGM2, DAGLB, YEATS2, ARSK, WWOX, COMT, GINM1, LY6G6C, SFTPD, FN3KRP, FEM1A, NEK8, PODXL, AGGF1, CWC25, CCDC69, PXDC1, UBXN2A, DYNC1H1, DOHH, PROSER3, EFHD1, TNFRSF13C, ACAP2, PNMA1, SMARCD3, LHFPL2, SYNDIG1L, CCDC42, CLIC2, LIX1, FPGT, CDC42EP1, SSPN, FBXO42, PLEKHD1, CD38, GNA11, WARS2, GTPBP3, IL12B, HAAO, POLR3F, N4BP1, SLC2A3, SPON1, SGCB, GCA, VPS33A, KBTBD6, B3GALT4, TMIE, TMEM130, SMOC2, KISS1R, SYNGR2, RAB3B, SLC17A9, CLN5, MAB21L3, LRRC8A, PLA2G15, TMEM123, CYP39A1, B9D2, IMP4, C6, UPK2, REEP5, ITPRIPL2, DIRAS2, UBE3B, POLR2L, PROCR, SMAD3, DHX37, SLC5A12, DPP7, SNX8, GAL3ST3, SLC46A2, F2RL2, GNB4, P3H4, OS9, PIGM, LHFPL4, CENPH, ANKRD34C, CHST10, STAR, CAPN2, HTRA4, GFI1, RPS19BP1, ALG6, MUC1, TIMM13, UPK1B, PLN, CRYZ, CCL22, SPRN, ALDH9A1, MRPL51, TARS3, RBM34, CERS3, KDELR3, G6PC3, CCDC172, RBBP9, CDCA7L, STX18, RNASE4, DIPK1A, SARM1, FAS, RFLNA, DIRAS1, SHISA2, TTLL12, CPLX1, EEIG2, OVCA2, FAM174B, PADI2, OAS2, ARL11, S100B, ATP5F1D, LNX2, UFM1, DAPK3, TACR2, IKBKE, LDHD, SNAPC1, EID2B, AMN, ARHGEF16, WDFY2, CYSRT1, ABTB2, CHRNA1, SULT4A1, PLEKHO2, H2AC25, PRSS8, IQGAP3, NMUR2, PRKRIP1, EBI3, SWAP70, PPBP, CHRNA2, DHX58, TBCC, RBM11, MRTO4, GABRG1, MICALL1, CREG1, S1PR5, GPNMB, TMEM72, HARS1, PPP1R27, BGN, NCOA5, TRIM25, B3GNT3, SUPT7L, URB2, TSTD2, ABT1, PPIC, CYP7A1, GABRD, SCNN1B, NICN1, ST6GAL2, PCYOX1L, GUSB, CLDN22, COA7, LRRC58, EXOC2, WDHD1, CKAP2, PLCD3, B3GALNT1, RAB31, COMMD9, DNAAF2, S100A3, SLC25A38, PTS, GPAT4, RNF122, GMEB2, GAL, SLC25A45, PNPO, COPRS, IFRD2, ALOX5, MAP1S, EZH1, FGF23, HPS6, PEX10, TFF3, IFNGR1, BATF, XTBD1, NPHP4, ABCD2, ABCC2, DSG3, KLHL42, GSDMC, MLC1, GCM2, F2RL3, CDK9, TUBE1, STX17, PWP2, MTG1, GPT, PSMB11, ATP8B1, POLR1A, SOWAHD, ACTL6B, TTC9C, ECHDC1, CCL11, DNAJC11, MDM2, DIO1, IL22RA1, KCTD10, PIK3R2, KIF15, SLC3A1, PGLYRP1, OXSM, DTD2, MRPS2, RDM1, PTGDS, SCO1, KCNJ5, PLEKHA2, SART1, RP9, CRX, MOB3B, SLC48A1, PFAS, SERPINA5, MIIP, JAK1, LYVE1, RNF157, WNT4, PARVB, MIS18BP1, CLPB

Column: supp_gr.242552.118_Supplemental_Table_4.xlsx-Annotation-Input_ID
Caption: Supplemental Material
Genes (2342): FAM53A, CTDSP2, ARPC4, GFPT2, FBXL16, MAP4K5, SHISA4, STK17A, RALBP1, SLC1A1, ISL1, NPM1, MRPL33, CDK17, KHDRBS3, PSMB2, MED6, SND1, FOXJ3, HIF1A, ERO1B, TSPAN8, AP3M1, CREBL2, FGF13, SEPHS2, HSP90B1, ARL6, RPS6KA3, AP3B1, SLITRK1, IP6K2, IRF2, USP1, PPP1R8, TOMM70, FOSB, CAMK2N2, PDIA3, NFE2L1, SOX14, OLA1, SUDS3, HSPA4, FAM43A, DESI2, VEGFD, RASL10B, HSPA1L, PCGF5, ORC5, GPR158, PAPOLG, HECW1, NXN, RNF103, NEDD1, GDI1, EWSR1, DNAJA2, RBM12B, PRDM8, PPP1R14C, ERH, TBPL1, ARL13B, GLDC, PDE3B, FSHB, CCAR1, TENM4, RMI1, ERP44, B3GAT3, CXCR4, ATP6V1G1, ARF1, PID1, SGPP1, PPM1D, SLC26A3, RPIA, SNRPC, TMEM150A, DNAJB9, H1-0, ARFGEF1, CNOT9, TFAP4, ZMYND19, SPRY1, PBRM1, PTK7, CYP26B1, HOXC10, JUN, VCPIP1, DDX3X, SSMEM1, DCUN1D5, TM4SF4, POLE4, SOX9, CDC27, TMEM131, NCBP1, PTPN12, ORC1, GPBP1L1, JKAMP, SLC25A46, GTF2A1, ZRANB2, PPP1R2, PLRG1, RAVER1, GADD45G, SLC22A23, TNFRSF21, ATG4A, RAB5C, BTG2, ACTN1, CNOT2, NEFL, TM9SF4, DCUN1D1, SSB, SERP1, INA, CAPZA1, PPP2R5E, FBXL3, PFKM, MYF5, EED, FAM91A1, PSMA6, SKP1, SELENOF, CTH, RGMB, CBLN2, PNRC1, CFL2, HS3ST2, RSBN1, GNG2, SYNPR, PPP1R11, BHLHE22, KPNA2, IRX3, TBX15, PGM3, KIFBP, BMAL2, MEX3B, RANBP10, TAF5, EMX1, UBLCP1, BCL7B, WASF2, STIMATE, PCDH20, ACTN4, RYBP, SCN9A, TDRD7, CUL1, ASH1L, CCNC, IKZF5, EBAG9, CDH22, FEM1B, SEC23A, HOXB3, FOXN3, CPNE2, GABPB1, SOX11, CHN1, CDH2, TMEM183A, MEPCE, ATP1B3, NR1D2, SLIT3, ZDHHC21, SIK1, NFKBIZ, HOXD1, CRYGB, SRSF4, AZIN1, RLIM, ARMCX3, LEMD3, SATB1, RFX7, ZFP36L2, SNCAIP, PCMTD1, EPC2, LSM5, RHOBTB1, USF2, HCRTR2, ITGB8, TRPM7, NIPSNAP2, DGKB, MYCBP2, SDCBP, CLTA, CTTNBP2NL, PAH, BNIP3L, RHOG, STON1, POU4F2, CAV2, LRRC1, FRS3, WRNIP1, STAM2, DUSP6, ASB7, NEK9, SPRED1, DMRTA2, RHOB, LMOD2, CHRDL1, PHF20, YPEL5, PPP6R3, HSPA9, MARCHF7, GATA3, BCKDK, NRBF2, POU3F2, ARRDC3, AHSA1, UEVLD, NONO, SALL1, FGF12, CD44, EPHB3, FUT9, PTN, NLGN2, LRIG3, CAAP1, ST8SIA3, TPD52L2, ONECUT1, BCL3, SNX1, EFR3A, EI24, CSE1L, FOXB1, DICER1, SQLE, KIF2A, MYH3, KLF4, LRATD1, FERMT2, RAP2B, SGMS1, PFN1, SEPTIN8, ZBTB26, NFYB, PAQR9, NTN4, PTP4A1, CCIN, UBE2E2, PCBP4, ITGB1, PTGES3, PRCC, RBBP7, FABP1, ZFAND5, DPYSL2, ABCA1, FOXN2, KPNA3, SOX10, PVALB, ELF1, DCAF6, MXI1, CAB39, PTPN9, NCOA1, ELOC, BORCS6, GSX2, CITED2, CAP1, HERPUD2, ZIC1, STC1, LRRC3B, MOSPD2, ACTG1, ATG4B, AGO4, HSPA5, PDE7B, SRPK2, RAB39B, IP6K1, XPO7, MEAF6, TMEM39B, POGZ, RNF10, MOB1B, WASL, PYM1, TMEM68, TRAPPC2, PENK, CSDE1, PBX2, EFNB3, HNRNPL, EIF1B, MARCHF9, CLDN1, ARIH2, NELL2, CD40LG, AKTIP, SP1, ACSL1, BASP1, ST13, HOXC9, UBE2Q1, ANKIB1, DNAJC14, USP33, MIX23, CACNA2D3, GNAZ, TPSG1, YPEL2, ZNF593, FUS, NDC1, FAR1, ETV6, CALB1, NAMPT, MZT1, CARTPT, PLCL1, CHD8, SNTB1, PDGFRA, BNIP2, ALX1, SLC17A6, FAM76B, NR2F2, PIK3CA, GNAQ, P2RY1, MPC1, FABP3, COPS3, PRKACB, MTERF3, GPC3, CYB5A, PTMS, PGK1, SNCB, ADSS2, G3BP2, TM9SF2, DUSP1, CSTF3, PPP3CB, UBE2B, RNF13, BMI1, DTL, RMND5A, DDX50, SYPL2, CLDND1, WNT11, PIGK, SLC25A14, FGFR1, COPB1, TYRO3, COPS2, UBE2W, KDM2A, RIMBP2, PATL1, STMN2, SRSF11, CRYBA1, XYLT2, INTS13, COL14A1, ANGPTL1, RTN4, ELN, MAPRE2, MCU, SELENOP, LIN54, ARIH1, DYNC1I2, EVL, NPEPPS, CCNL1, FUBP1, CKMT2, ARMC8, MAP2K1, ADA, RBM17, ADAM10, PDE4B, B4GAT1, RASSF3, ACTR1A, SHISA3, DPP4, MTF2, RND1, TFPI2, WIPI2, MED12, ALDH1A2, RBM24, SSBP3, THBS3, KCTD8, FNDC4, SF3B1, MCFD2, NCK2, CNOT7, PHTF2, MEGF10, UBE2M, BCAM, BRK1, HDGFL3, UBA3, GCG, NEDD8, DPP10, ATP1B1, GOLGA5, SRSF1, MARVELD3, CRMP1, NDNF, NPR2, TRA2A, RHOQ, CLK3, PTP4A2, DUSP14, ARPC5L, TM9SF1, PPP2R2D, ZBTB4, CALR, CSK, SLC20A1, CHMP4B, DNAJB11, KCTD5, YTHDF3, KHDC4, UGDH, BRD1, SMG7, KRCC1, CBX4, BTBD10, MBTPS2, CAMLG, NOVA2, PAFAH1B1, ANKHD1, PPP1R3A, BCL2L2, ZFHX4, KPNA4, MAFB, DYNLL1, TFAP2C, EIF4E3, FAM110B, FAM3C, PAX3, SMAD6, BICRA, OMG, DR1, ARB2A, PLP1, SPTSSA, PIP4K2A, EIF3J, KDR, NLK, CTCF, NLGN1, NDP, GATA2, ZFAND6, GABPA, CNOT1, ZMAT2, MITF, CHPT1, CHIC2, SLC16A2, LARP4B, ICAM5, HBP1, SMAD2, CCDC184, COX7A2, OPCML, CDH6, NEFH, APP, FBXO30, CDC40, PLXNA2, DVL2, FBXO45, LAMP5, NRK, STXBP3, HMGCS1, TP53INP1, AXIN2, WDR44, ARL15, GCLC, IDH2, ADCY6, CANX, WDFY1, ARID4A, ANO1, B3GAT2, HOXA5, AGPS, PTMA, SLC25A33, GDF6, METAP1, OGA, ZIC3, SUPT16H, SETD7, HINT3, LMBRD1, DUSP19, CBX5, TSG101, SOX3, ACVR2A, CREB3L1, LRRC59, CGGBP1, SPPL2A, TMEFF1, PPP6C, IHH, CRTC2, BCCIP, HPCAL4, ZDHHC16, MAF1, TUBA1A, PGRMC1, OGFRL1, HMCN1, GSC, FLI1, ATP2B1, TXNL1, RNF115, ATXN2L, SLC38A2, FOXG1, GTF2E2, EPRS1, MKRN1, RLF, PHYHIPL, GPM6B, ANKRD13A, CNIH1, ZBTB2, TMEM165, YTHDF1, GPC4, YTHDF2, HDAC4, ACOT9, AMPH, AKIRIN2, METAP2, UBFD1, KCNE4, LPAR4, VEGFC, OSBPL11, RHEBL1, HSPA13, SNAI2, PKIA, PRKRA, VAPA, HDAC1, INHBA, KCMF1, BTF3L4, FAM117A, SERPINE2, TFAP2D, FLRT3, OGN, THBS1, HEY1, ZC3H7A, AZIN2, MOB4, USP37, SLITRK5, INO80, GRK5, APPL2, CFAP20, TFG, MAB21L1, USP46, GGT7, PAK4, CD36, ATP6V0C, ARF6, PRPF39, DYNLT3, MEST, PPARG, MED26, VPS25, CBLN1, BDNF, PDCL, WDR43, BACE1, ELOVL5, EVA1A, SLC30A5, TUBG1, VPS29, GMCL1, PURA, COX8A, OCLN, NEUROG2, PPP1R14B, PPP1R21, UBE2V2, PIGA, EXOSC8, FLRT2, NR1H3, KIF3B, CBLL1, JAK2, INTS5, RAB28, SGPL1, DOCK11, PPM1G, DLX3, TACR1, CLDN8, SUB1, STUB1, ENPEP, SLC25A16, TBCA, ADGRL3, ZDHHC13, CHUK, DDX4, GALNT18, CCDC6, PITX2, LYSET, NME7, MTURN, MAGEE2, ENY2, MORF4L1, TCF15, KANK1, LMBRD2, EMX2, XKR6, LRRCC1, DDIT4, TMOD1, PAK1, SORCS3, P4HA2, RAB2A, BCL6, PLAGL2, RSPRY1, RAD21, LUM, KATNBL1, SLC35B1, RBM7, DYNLL2, MAT2B, PAXIP1, GPR137C, SLITRK6, CDKN2AIP, ENHO, NSG1, MYCN, ELOVL6, OSBP, JAKMIP1, VSNL1, NEGR1, AHCYL1, TCAIM, FZD10, SMCO4, TPR, ADRA1B, TAF12, CDK6, EXT1, NAB2, CAB39L, ARL6IP6, BTF3, HDAC3, EGR2, SAP30L, YTHDC1, HERPUD1, NUP153, ABHD3, NAA15, ATOSA, ORMDL1, SNRK, NAA50, SST, SALL4, ATG2A, RWDD1, FOXA1, FEZF1, HMGXB4, SLC17A7, PLEKHA3, LRRC41, SMCHD1, LRRC8D, CXXC5, LIN7C, TENT5C, ASCC3, UBE2K, PTPRQ, TMEM11, SPRY2, TOMM22, OSBPL7, SMAD4, BRAP, NUTF2, SLC22A17, CGN, GRM7, CLK2, CLPTM1L, VAMP7, WASHC3, ANKRD49, HDAC2, REEP2, ARHGDIA, ADCY2, MMP14, PPM1E, RPE, PPP1R9B, UNK, MNX1, HS6ST2, SELENOS, YPEL4, CHGB, KPNA1, NXT2, TLN1, LRRTM2, RBM22, CCN2, STIM1, PCP4, SNRPA, MKLN1, RDH10, SPTY2D1, TSPAN3, NR2E1, HOMER1, ZCCHC24, C2CD2L, SNRNP27, UBTD2, ACTR2, CXCL14, SIAH1, MAN2A1, LBH, SEC61B, SLC25A21, COL2A1, RNGTT, HNRNPUL2, NAA35, TOP2B, TGFBI, MTA1, EGLN2, FBXO33, SPRYD7, CCNE1, EGR4, UQCRFS1, ARHGAP29, PURB, VCP, IRF6, CCNG2, GNPDA2, FABP5, IREB2, SLC39A9, TMEM59, HYCC1, MED13L, HACL1, USP34, MYCBP, SCG2, ARL4A, HMGN2, CKS1B, MACROH2A2, ETFA, PSIP1, UCHL3, NOVA1, UBE3A, LACTB, TAPT1, CPNE8, UNC13C, PSMF1, TUSC2, EFNA3, HOXD10, DDX5, MACO1, PIP4P1, PIP4P2, PFDN4, OTX2, ATP6V1A, BZW2, SLC9A7, MACROH2A1, FGF7, COPS7B, GPM6A, PPP5C, HOXB5, MGAT4B, ATF3, SYNCRIP, MTA2, ABHD1, BRMS1L, HNRNPR, JOSD1, UFC1, GSPT2, CACNG2, HSPB8, GRM3, FOXC2, CCN1, NPTX1, CD9, MED14, LMO2, DUSP7, CLINT1, HMGB1, BMP3, CNTNAP1, GPR85, FAM199X, LGR4, TBK1, SH3BGRL, DYNC1LI2, ARL8A, IL13RA1, MKNK2, RPL22L1, MINDY3, B4GALT3, GPR22, CCZ1, DAG1, LTN1, MIER3, PPP2R5B, UBE2D1, GMNN, ADCY8, SNX12, C1QL3, DBR1, NAP1L3, ZC3H15, STT3B, FOXP2, FUBP3, CD164, KCNA4, CRIM1, SEC11A, HAT1, SLC71A1, GATM, IPPK, DAPK1, KLF12, ATP5MC3, PABIR1, NFIB, CKS2, TAF10, DUSP5, USP25, CHMP5, MEOX2, SRF, LGALSL, RAB5B, QTMAN, RETREG2, NR4A2, GLYR1, FOXD1, VPS54, NCK1, STK39, PIM3, LIN28A, ARID5B, PDK4, RBM12, NCKAP5L, HOXD4, RASIP1, PPP2CA, RGS4, ITGA9, MARCHF5, PTPN4, IVNS1ABP, SEC62, ATF4, C1GALT1C1, MAFG, ZFR, TOPORS, ELMO1, MYOZ1, GCLM, USO1, NEUROG1, INSYN2A, KCTD12, RAB18, YIPF5, SELENOK, TPH2, TBX2, CSNK1A1, SUMO2, TIA1, TGIF1, RABEP1, PITX3, BTBD1, PSMA5, SIX3, KDELR2, TTC33, RBBP5, LBR, VLDLR, BTG1, RAB9A, CS, SPOCK1, ATF1, EGR1, VMP1, FGF10, RPS27L, MBLAC2, CDV3, SMOX, KCNJ3, CCT2, RASA2, NFIL3, MELK, F13A1, SETD5, PLCXD3, PRKAA2, TMEM181, CNEP1R1, RAP2A, TMEM168, GGNBP2, CLDN12, CTNNA2, CDH13, KCND1, NAA25, UGP2, UBB, FZD3, ENPP2, SMAP2, FAT1, TRA2B, CALM1, TCF21, ZMPSTE24, SLC25A12, NREP, RCAN1, HAUS6, PRRC2C, GGA1, BHLHE40, USP47, NFYC, EMC2, RHOA, ZSWIM8, MAP1LC3A, TGFB3, GTF2B, TOB1, SMS, CRYGC, MYOD1, SFRP2, SLC7A7, CHD1, YOD1, HIPK3, SLC16A3, ELAVL1, MAT2A, NAB1, ZFAND3, CETN3, SCG5, YWHAE, INTS2, ATG3, FBXO34, RCC1, DDX42, MLLT3, PLK4, TBL1XR1, PTER, H3-3B, CDC26, PAN3, MGAT2, PALMD, ARF5, LAMC1, TRAPPC3, GRID1, KLF6, TGFB2, RANBP9, SLC1A3, SLC32A1, COL15A1, MAP2K6, LYPLA2, ESRRA, OSTF1, NUP58, DAZAP1, EFNB2, TMEM9B, KIF4A, RPP14, ACTB, CKB, TCF7L2, TBP, VDAC1, PDSS1, IER5L, CDK8, FBXO11, PPME1, RAB5A, CREBBP, DNAJC12, CHST11, MBD6, SNX25, VPS26A, DNAJC25, OAZ1, IDE, TRIP12, RAB21, EMP1, BRD7, GATA6, DCAF12, KCNH8, FBLN5, ARHGAP21, BMPR1B, NFE2L2, SLAIN2, GMPS, AHCTF1, NR4A1, RNF11, RBBP4, BAZ2B, COL3A1, SNX14, RGS17, LSM3, NPVF, EIF2S2, CALM3, PNN, HECTD1, BLMH, GSK3A, HSF2, GAD2, ALYREF, KIF18A, GOLPH3L, GLCCI1, SERINC3, ABHD17B, VAMP4, TMEM196, PRTG, ITM2B, LAMTOR1, SEC11C, TBC1D15, SP9, RGS7BP, SMARCE1, DOK4, KCNMB4, BRPF1, MPPED2, IER5, ZC3H6, VASP, SCX, PPP1CC, SCRT1, HNRNPH1, PLS3, PTGER4, LPGAT1, DNAJB14, OSTM1, DDB1, BCOR, GDAP2, RAB9B, DBX2, LRRC4, MTPN, LSM14A, MYH10, RB1CC1, PIM1, PTPRA, LAPTM4A, EIF4EBP3, HAS2, PMS1, MB21D2, POPDC3, PLPPR1, SLC25A5, LYN, GUCY1B1, PRICKLE1, SLC25A28, YWHAB, TBC1D25, TPRKB, PAX9, ANAPC10, MED30, SIAH2, MPLKIP, ATP6AP2, LRRC8C, MFAP1, REL, TSSK3, ST8SIA2, TMBIM6, VCL, HSPD1, DYNC1LI1, SYPL1, FGF20, ACVR1, HOXD13, MMP16, SIPA1L2, TXLNB, COL1A1, RPRD1B, HES1, SPIN1, MSX1, RAB6A, TCAP, LSM12, SCHIP1, COXFA4, EDF1, EFCAB14, LMX1A, PPP3R1, NUCB2, TSC22D3, AP2M1, TBL1X, UHMK1, EBF2, NEUROD4, SYNM, TMEM135, ZFP36L1, DDN, CLK4, TMX1, TNC, ANGPT1, TCEA1, INSIG1, MET, ARPC5, IDH3A, STK38L, STRN, YWHAZ, YIPF4, CHIC1, STRBP, KATNA1, ISL2, ACOX1, PLK2, SNCA, BMPR2, FGD1, DARS1, HNRNPU, SCP2, SNRPD1, VIM, SGK1, MYEF2, OCRL, ACBD3, DIO2, IRF2BPL, PIGF, FAM120A, DNM1L, FN1, SBF1, HOXB9, LGI1, ERRFI1, HDAC8, PA2G4, HPCAL1, CTBP1, RAB12, H2AZ1, FOXF1, DLX1, RANBP1, PSMD14, IRX1, GTF2A2, UBE2E3, GAS2, SOCS3, GSPT1, NMT1, SAT1, EEF1G, MAP3K12, GAST, FXR2, VSTM2B, CHCHD3, LYPD6, ATXN7L3B, CUTC, LMAN1, TRAM1, TLNRD1, TENT4A, ATL1, NRP1, AUH, RAB10, ELOVL4, TMUB1, PAK5, RHOV, TSPAN12, RBM5, PLPP3, ARID3B, CDYL2, CEBPG, RNF146, PIP5K1A, IPO7, RAB35, NRCAM, IGF2BP1, SNX7, CRH, FAM229A, PABPN1, ELK1, EIF5, PPP2R1A, UBE2N, P4HB, MAL2, GABRA2, TRMT13, HCFC2, CASP6, LRP12, PKP4, AFF4, CACNA1D, SMG1, IGSF21, GAP43, PARP16, WLS, PDS5B, FGF2, IQCF5, DAAM1, SEC61A2, HTATSF1, TTC7B, TNP1, ZC3H10, ILK, GREM2, DYRK2, SH3GL2, CDC42EP3, LMO4, PARPBP, HS3ST1, HNRNPH3, CBLN4, ADRB2, PRPSAP2, GALNT7, MRC1, TMUB2, SDF4, EEF1A2, CHAC2, NFYA, STAG1, TMED2, METTL9, WDR48, L1CAM, UACA, PLK3, RNMT, MARCKS, EIF3A, PI4K2B, HMGB2, AKIRIN1, SNX10, HNRNPC, GABRB3, RNF44, RB1, SMARCA5, BZW1, KRIT1, HHIP, DMRT2, TJP2, SP2, GEM, ACTC1, KCNAB1, ELMO2, PPFIBP1, GALNT1, THRAP3, UBE2V1, SYBU, KPNB1, UBQLN3, ALDOC, GFPT1, BLCAP, FBXO9, RNF2, XPR1, OSTC, VDAC2, NECAP1, CIRBP, HTRA1, GAPVD1, RRAGC, RAN, SOCS5, TMED7, RNF208, DLX5, TMEM115, ITGA5, STAMBPL1, LRRTM1, JUNB, DNAJB2, GMFB, CNR1, KCNMB2, ZIC2, GALNT3, PPT2, LRRC39, CCDC47, RELN, SEMA6D, RNF111, GNE, UPF3B, STAU2, PPP1CA, SERPINI1, NCALD, NGF, CIP2A, RGS14, APPBP2, API5, MTMR3, VEZT, CREB1, LGI2, ETV5, MAP3K1, PHB1, TMSB4X, CDC73, PHF12, HNRNPA0, MAP3K5, NAA30, DCTN2, RAB7A, LBX1, NCKAP1L, RAC1, S100A10, UBE2E1, FRZB, ZNF362, B3GNT5, LRRTM3, NR0B1, HOXC4, MORC3, HSPH1, LMNB1, CEPT1, LHX2, CA2, DYRK1B, TIMP3, BRINP2, EPB41L5, MARCKSL1, APH1A, FKBP1B, HMGCR, EMC6, ZNF326, HSPE1, IGF2BP3, PLXDC2, VEZF1, PCDHGA3, EZH2, SLC38A4, CNRIP1, PDE6D, CDC42, DCN, PAIP2, NUCKS1, CASK, SLC6A1, PDZD11, GRIPAP1, IL6, RALYL, FAM133B, NPPB, FANCL, DUSP4, MAEL, HESX1, CYP26A1, ANP32A, CDC50A, SIRAL1, LRP6, CACNB1, MID1IP1, RAD23B, CLDN11, CUL3, MATR3, TIPARP, TRIB2, SESN1, KDM5C, FOXD3, UBE2H, SAR1B, KLHDC3, CNOT6L, OSER1, TENT2, DAZL, PTHLH, ATXN1L, TUBB2B, WDR75, NDEL1, SYVN1, RAD17, RHEB, CCDC126, BIRC6, PSMC6, RSPO3, RAG1, GPATCH1, BMPER, LRRC42, USP6NL, BHLHE41, PAPSS1, ANP32B, PIK3R5, ITM2A, RTN1, NRBP1, GDF11, MAEA, RGS2, KCTD9, KLHL20, GORASP2, NHLH2, CMPK1, RPA1, VCF1, EXD2, WDR5, KCTD4, UBL3, EIF4B, SOCS1, ZDHHC5, CCT3, ADIPOR1, MOSPD1, YY1, SPAST, GADD45A, FBN2, CAND1, KDM4A, TMEM198, SBF2, MYC, ADM, VAMP2, ZBTB11, CHURC1, FOXC1, SUCLA2, KBTBD2, SMIM14, NDST2, CNN3, EIF1, NKX2-3, TM9SF3, ZFP2, TAC1, RNF130, CCAR2, GABRB2, PPP1CB, ADIPOR2, XKR4, OSBPL9, NECAB3, TLCD4, H3-3A, HGF, HP1BP3, ELAVL4, ARF4, TDG, RND3, AREL1, ICOS, SMPD3, PRKAA1, SLC2A1, XRN2, E2F4, DCAF13, BET1, HERC2, KHDRBS2, RNFT1, PELI1, EMC3, EFHC2, KLF3, PLEKHF2, ACTL6A, GABARAP, SYT4, SOCS2, IFNG, VGLL4, SORL1, KLHDC2, ZBTB33, ELK3, HADHB, CCDC80, TASP1, NXPH1, MYLIP, TIMM8A, ELMOD2, RAB8B, CYB5R4, HOXA2, USP14, NOAZFP, DLL4, FGF9, PSME3, KGD4, SEMA7A, YWHAH, EXOC5, EIF4A2, ANKRD52, PSPC1, TPD52, LURAP1L, LZIC, LENG8, ELMOD1, ID1, REXO2, STMN1, PRM1, AP1S1, PGRMC2, TRIM8, RTF1, SLC39A10, BCL9, CELSR3, PPP1R3C, EPS8, RP2, COL1A2, SRRM1, RAB11FIP2, ABRAXAS2, RALA, SLF1, RNF19A, SOSTDC1, TMBIM4, FGFR2, DMTF1, TMEM255A, WIF1, MEF2A, ELOVL1, TESK1, CAPN6, PACRG, EFNB1, PPP1R1B, WDR26, ARFIP1, SUMO1, GTF2H1, HOXC8, NIPAL4, SPACA3, PPP3CA, DNAJA1, CHODL, RAB30, E2F1, GKAP1, ZDHHC17, YES1, GOPC, RETREG1, ARL5B, CHSY1, UPP2, ARL8B, HTRA2, HACE1, RNF34, SHOX2, LEPROTL1, NRIP1, CASQ1, SLC25A32, TEX30, PNISR, UBE2F, BRINP1, RBM25, PCDH17, EIF4E, GLRA2, TOB2, MMD, DUSP10, AR, YAF2, BRPF3, SASS6, MCM6, NUMB, GRINA, ATP6V1C1, NPY, GRIK5, TMEM35A, PLGRKT, CNTN1, RCE1, ANKRA2, GSKIP, RPGRIP1L, RRAD, PAFAH1B2, NRN1, ZEB1, ATG9A, SLC71A2, MPZL3, ERLIN1, ARPC2, CAMKV, BHLHE23, RRAGA, WWP1, ANKRD40, UTRN, NR3C2, AMIGO1, HEY2, STAM, FZD1, SNX18, NTM, PAIP1, PRMT1, CHST9, PFN2, ADAMTS1, SLC9A2, MTDH, NCDN, SOCS6, TMEM243, FAM222B, SYT11, C1GALT1, SENP2, CHM, SPOP, TAB2, MAP3K11, IL2, SAR1A, ANP32E, PPP2CB, TMEM265, NAP1L5, WEE1, EIF4A1, GPR37, DYNC1I1, EXOC6, HNRNPK, EMC7, NSG2, HIRA, TFDP1, PDSS2, TARDBP, SOS2, COP1, THAP11, ATP6V1B2, PTPN13, NDN, UBA2, SCYL2, FMR1, ATP13A1, NTS, MSH6, SLC25A3, NAV3, TBC1D10B, ZIC5, OXSR1, DHX15, FEM1C, SNTA1, ARGLU1, ESM1, UBN2, DPY30, MYF6, TMEM60, ROBO1, MAP1B, CLTRN, SPTBN1, CEP41, HAND2, NKX2-2, DPF2, SRP54, CFAP119, ABCC5, CCND2, G3BP1, CLIP3, FBN1, LSR, SERTAD2, KLHL14, PDS5A, LRRN1, AGTR2, FOXJ2, DYRK1A, COPS4, DMRTC2, CD2AP, UBAP1, RBM27, ADRA2A, ALG8, ZMYM4, PIAS3, UAP1, CDX4, CHST2, TMTC4, TAOK3, ING2, CDK5R2, UBE4B, HERC4, ARCN1, NFIA, ATP6V0B, PTPRG, CCNE2, BMP6, ALKBH5, FBXO8, SEPHS1, TTC13, PAPOLA, BSDC1, SS18, SMAD1, GNB2, FCHSD2, NR5A2, RGL1, CACNG3, RSBN1L, XPO1, EYA2, CD47, TPPP3, PRKCE, VAT1L, CDK2AP1, KLHDC10, COPS5, LYSMD2, BCAR3, AHCYL2, PCBP2, DNAJB4, CNN1, HEXIM1, EDN1, CCDC43, TNFAIP8, PTEN, ZCCHC12, HIF1AN, CDK5R1, ARFGEF2, SLC30A1, SLC35F1, TNFRSF11B, MSN, DHX40, FAM53C, KCNA2, HOXB8, LIN28B, TMEM47, RBFOX2, UXS1, NEK7, ESRP2, NEUROD6, CAPRIN1, TMEM158, TRIM63, RGCC, NR1D1, FZD4, YIPF6, UGCG, TPT1, TRIP4, SUFU, DSTN, YWHAG, ETS1, CHTF8, OLIG3, DERL2, PKDCC, GAB1, ATF7IP, CTDSPL2, TXN, TRIM36, NEBL, EYA4, ABHD17C, GABARAPL2, SESTD1, ROCK1, ST7, CARNMT1, WNT10B, INHBB, NR3C1, NEUROD2, SMARCD2, NKRF, AP1G1, SCP2D1, SHOC2, SHCBP1, RAB40B, EIF5B, PRKD1, RBM14, TMSB10, SIX1, RORB, CCNI, LYZL6, ABCD3, SFMBT1, KRAS, PEX7, IST1, PRR30, PITX1, OTUD4, ZBED4, FGFR3, CAPZA2, HMGN1, MIB1, HPGD, TMEM178B, MAB21L2, CYRIA, SNX3, SEPTIN10, AMD1, SFPQ, SNX2, SPP1, ELL2, USP15, RFFL, BECN1, PDCD6IP, STK3, HOXD11, TMEM106B, FAM177A1, TCP11L2, RXRG, DIP2C, PPTC7, MAMDC2, PIAS1, PIM2, GJA1, UBE2R2, BMP4, KLHL29, PAX6, RPS6KA1, CFL1, OSR1, UBE2D3, UHRF2, RNF139, HOXB4, UBN1, PCGF1, FBXW2, SRSF7, PDGFA, STX5, NET1, NUS1, UBE2Z, PPP4R2, ING3, CAMK2N1, KIT, RCOR1, SOX2, PFDN2, KRT5, PEX5, PDP1, CBX3, LACTB2, ASZ1, SDC2, TSPAN13, TBCEL, KDELR1, TAL1, ZBTB38, HIBADH, HSPB2, GIGYF1, RNF181, HS3ST5, PSMA4, ACBD6, NPAS2, STK24, YWHAQ, BTG3, PTGR3, KHDRBS1, CYRIB, PSMA1, RAB1A, VPS35, CDH11, TMEM39A, KCNJ2, BCAP29, SHC3, RGS9BP, OMA1, TMEM254, CHST1, TRIO, DAZAP2, TLK2, SUPT3H, SOX4, FEZF2, ATP1A1, PCM1, ARMC1, DEK, FEZ1, TENM3, PDCD10, TSLIG3A, FYTTD1, PLS1, NUDT21, KCND2, RNF141, ARG2, CNTFR, TMEM263, ERF, CLTC, RAPGEF2, PTX3, PPIG, PCDH18, ZC3H11A, RAB11A, FOS, POU3F1, TOX, SH3BGRL2, TMEM167A, CERS2, RRAS2, NASP, DNAJC21, MARCHF6, ADAM23, PRRG1, SMURF2, GOLPH3, KLF9, RTN4RL1, STRN3, GABRA1, SCMH1, CDH20, VTI1B, PUS7, RBM18, PDIA5, FUNDC1, CUL2, MAP4K3, NOG, SH3GLB1, RSRC2, LHX8, ODF1, NR2C1, TMED5, MEMO1, RANBP2, SAP30, FTH1, USP3, CRYAA, STK26, NFKBIA, SOX6, ORMDL2, TNKS2, RABL3, CTTNBP2, ODC1, GDI2, TMEM266, ARPC1A, CDKN2C, ADAM9, MYH1, ELAVL2, SSX2IP, MYOG, RBMX, FUT8, ENTPD1, PHC1, IL4, FBXL5, UBE2J1, STX12, SRSF9, PDE6C, FZD7, TAF2, BMP2, PPP2R2A, NEUROD1, TOP1, AIDA, CSNK1G3, ETF1, RPRM, PITHD1, CHMP2B, CRYZL1, RBM47, MAPRE1, ARHGAP15, CSNK2A1, HAPLN1, BANF1, DUSP11, SYTL1, CBFB, GPD2, IFRD1, PIK3CB, POMGNT1, GYG1, KDM6B, UBQLN2, WBP11, TRIM44, NOTCH1, TIMM17A, DCTD, SMNDC1, KLHL15, MBTPS1, GNG12, MND1, FNDC3B, OSR2, OTP, IRX4, HUWE1, SRSF6, IRF2BP1, GLO1, NR2F1, INTS8, RAB14, SINHCAF
